Paper: PMC13793473
Gene lists read by software from the paper's tables and supplementary files (Rummagene). Names were converted to human gene symbols, whatever the organism studied; row order is not kept.

Column: DataSheet1.docx-0-Gene
Genes (12): ARG1, CD163, GAPDH, GZMB, IFNG, IL10, KLRC1, NCR1, PCNA, PRF1, TGFB1, TIGIT
